Paper: PMC9941738
Source: Rummagene, which extracts columns of genes from supplementary tables. Genes are given as human symbols even where the study used another organism, and not in the table's order.

Column: Table_1.xlsx-S1-Unnamed_1
Caption: upregulated genes and 700 downregulated genes compared to Wenchang chickens ( Figure 3B ; **Supplementary Table S1**)  Click here for additional data file
Genes (740): DNASE2B, CDC7, MAPKBP1, ATAD2, RAD9A, TESC, PPM1E, CIT, VRK1, GPR149, KIAA1217, PPIC, UHRF1, ACBD6, FHL3, SHCBP1, CDC25B, ALPK3, CENPC, LPAR4, AHR, COL25A1, DIPK2A, UNG, MCM6, DIPK1A, DCPS, RASGRF1, E2F8, DLGAP5, PTTG2, PLBD2, ISG20, MVK, CMTM3, F7, KALRN, OIP5, CDCA7L, TUBB1, RHOF, FAM149A, TRMT10A, ACSS1, TOP2A, TENT5C, TP53BP1, BMPR2, CPNE4, TBX6, PPP1R3D, EMB, GDF3, CHRNA2, ADAMTS4, NRP2, PDLIM7, EXO1, DOP1B, MACROH2A2, MMP10, HPD, PBK, FRY, IFT22, PLTP, MEGF9, RAD54L, RTTN, CENPN, SLC4A3, DNAJC17, DHFR, DDRGK1, CHTF18, APOA1, ABHD2, RAB31, FRMD4B, ANLN, NME3, LIMD2, TSPAN15, DENND5B, KIAA1671, CD248, RASGRP3, CC2D2A, NR4A3, GINS1, PCNX2, MCRIP2, TBXA2R, ZWILCH, PRR11, EME1, TMEM184A, TOR2A, PTGER4, TNFRSF1A, SNAPC5, AGTPBP1, DEPDC1, USP1, TNFRSF1B, TFEC, CMTM4, MIS18A, GTSF1, MCTP1, DMXL1, CNST, CCR5, GNE, MCM4, DPP7, PTPRS, PIK3CB, PRKAA1, BPNT1, CEP55, POLQ, SMTN, GPM6B, YPEL2, THBS4, NPC1, XRCC2, MEIS1, HPF1, ARL15, WDFY3, MTURN, FBXO5, DNAJC9, SLC2A1, CX3CR1, UBE2C, TMEM171, FANCI, CCDC71, CARMIL1, NSDHL, RFC2, HYAL1, PLK1, MCUB, ANKDD1A, EML1, POMK, SRI, ACSL5, CDT1, SMC2, SLC23A2, FAM13B, ATRN, LIN9, NUP37, CASK, RHBDF1, MAFF, MCU, STEAP3, CENPP, PHF19, SLC25A24, QSOX2, FIRRM, SPC25, DCLK3, MPZL1, RPA3, SLBP, SKI, DOCK7, MID2, ALCAM, FCHSD2, NCAPG2, FANCA, KIF23, ANPEP, OPA3, POU2F1, CTH, PLBD1, DOCK5, S100A12, METTL25B, POLH, OST4, PTDSS2, TPX2, AIF1L, HSD17B12, PRIM2, ABHD18, ITGB3, AEBP1, MASTL, WEE1, ACP5, ESPL1, CAVIN2, TRPM1, TJP2, APBA1, RNF157, SETD7, BTC, CTSK, ZNF692, ZNF608, NUP43, HMMR, CBFA2T2, SLC4A4, NEK2, MAD1L1, GP5, NUF2, KIF18A, CEP104, MMP1, CRACDL, ADSS1, GLT1D1, DGUOK, DNAJC16, HSPA4, TBC1D24, IRS1, MCPH1, FLVCR2, CCL20, SHE, USP12, LPAR5, TMEM132A, GLRX, TRIP13, MXRA8, PELI2, ALDH6A1, ESRRG, JCAD, GLIPR2, E2F1, CCDC102A, CDKL1, UNC5C, LIG1, CEP135, MAD2L1BP, CENPF, HAUS1, NIN, RPA2, ADAM19, MYH15, IL21R, LZTS2, BLM, RBPMS2, HHLA2, CMSS1, CENPK, POP5, FRMD4A, GINM1, TNFRSF8, VEGFC, ATR, TXNDC16, POLE, FDXR, GDPD5, MIS18BP1, NSL1, GAB2, GPAM, SACK1D, OSBPL8, DYNLL2, SNX13, SLC10A7, ITGB6, KLF9, RACGAP1, CKS1B, CENPT, H2AZ1, ZDHHC8, RSPH1, NR4A1, TENT5D, DUSP5, ARAP3, PPP1R3C, KPNA2, CSF3R, EZH2, SLC13A5, ENTREP1, KIFC3, CEP112, NCAPH, BARD1, MAP3K9, ERI2, ARHGEF28, TLCD2, HBEGF, MSH2, SNTA1, CPAMD8, USP49, CDC42EP1, CCN1, AMOTL2, SLCO2B1, CPEB4, ADH4, RGN, AURKA, CCDC77, UBXN10, CDCA3, IRF7, HAUS8, SULT1B1, RAB32, SSTR3, SAPCD2, MTCL2, CIP2A, PSMC3IP, DCTD, ANKRD28, CD200, UAP1L1, GMPR2, SHLD1, MRPL15, CENPL, RYBP, NUDT13, TELO2, GPX3, GSDME, ORC6, MTSS2, SCARB1, CCNA2, SNCAIP, CBX5, DCK, TFB2M, TTK, CCND1, CITED4, TJP3, DNA2, PTGDR, GTSE1, UBXN7, PIPOX, HSPG2, PAQR8, EPS8, KIF24, INCENP, BACE2, NCAPG, TANGO6, SASS6, TUBA3E, TRAF1, CD5, R3HDM4, HIVEP3, INPP5A, KLF10, F2RL3, TUBB3, KLF2, FLNA, BID, PPL, RGS18, MAD2L1, BEST1, ATP8A1, ITPRID2, CENPQ, SGMS2, PROS1, GCNT4, NDC1, CTTNBP2NL, TNFRSF18, PIP4K2A, RASAL2, UBE3D, AKR7L, LBH, PDE3B, KCNJ5, ZBTB20, ATAD5, WNT1, CCNB3, EXOC3L1, MARCHF1, REEP3, ELK4, IQGAP3, NMRK2, GSTO2, RRM1, KLF3, ARHGEF39, DEK, HJURP, FANCL, GFOD2, DEPDC1B, KLHL9, TIMP2, CD200R1L, MCM2, RAD51D, IRF9, GMFB, CENPH, PTGR2, ENO2, RAB17, SKA3, DYNC2I2, ADAMTS9, ARHGAP19, GCSH, TERF1, MRC2, SFR1, ITGB5, PRXL2A, KIF4B, MKNK1, PANX3, NCAPD3, MKS1, IL1R2, CDKN3, PDLIM5, KYNU, DNAAF2, TMED8, ARHGAP6, WDR76, PBX1, TPM2, CPQ, ITGB3BP, CH25H, BCR, MGAT3, GPC4, GLB1L, CHGA, HTR2A, RELL1, BIN2, CLBA1, GREB1, HMGN4, MCM10, BIRC5, SLC44A1, GMNN, ZFP36L2, DERA, PTGER2, BRCA1, MTFR2, CSAD, PYGB, XKR5, CENPS, CDC20, KDR, BCKDHB, CHTF8, FBLN1, C3, KCTD18, ASTN2, ADORA2A, RAC2, TNFRSF11A, BTN1A1, TSPAN32, PKN1, LAMA4, LCAT, SLC49A4, ZBTB37, STIL, TCEANC, ST7, PLXNA1, PODXL, NAV3, CALCA, ZDHHC4, DGKD, ZHX2, DCSTAMP, AHCY, SRGAP1, CPPED1, H2AJ, AKR1E2, CDC6, LGALSL, RFC3, PDGFC, FKBP10, CCNB1, F2R, PRC1, F8, ORC1, TGM2, UBE2S, IFI27L2, FABP7, DCAF10, HAUS3, NUDT15, GUK1, SGO1, LAMB2, TRAIP, NADK, DTL, TNS1, SFXN3, RHCE, WDR90, GALNT9, CAPN10, OIT3, ULK2, CUEDC2, H2AX, SURF6, CCL4, SEMA5B, SEMA3C, SNRPA1, GINS2, LONRF3, RNF207, CENPI, SELENBP1, BLTP3A, SRSF4, NFE2, CNN1, NOTCH2, SUV39H1, BCAT1, CPNE7, ADD3, SPDL1, SEPTIN11, CKLF, DGLUCY, GK5, PMP22, CENPW, TNFRSF6B, ZNF367, CENPE, TANC1, DUT, PABPC1L, WSCD2, ECT2, SLC6A6, CASS4, EHHADH, IFI6, SLC2A5, ASXL2, CCNE2, GSTM3, TLNRD1, KIF14, CCR7, CBL, CAP2, ACOT13, TUBA1C, H2AZ2, KIF15, TFPI, CENPM, MMS22L, CERT1, PATL2, SETD4, GP1BB, GDF11, NPTN, GAS7, MSRB3, ERCC6L, KNSTRN, SEMA7A, MTMR11, HMGB2, RFT1, BUB1B, C1orf21, DRAXIN, TRAF3IP3, CDK1, FTL, TBCCD1, UBE2T, MN1, KIF11, TMPO, FADS2, BUB1, KIF18B, C1S, CDKN2C, CPAP, ACBD7, ANKRD50, ARHGAP11B, CEP192, SMC4, ADCY6, SLC8A1, IGSF3, SFXN5, DPP4, TFDP1, SPNS3, TPP1, FAM124B, HELLS, CHAF1A, HDAC7, TEDC1, CDK2, NUSAP1, SERPINB10, NUAK1, FEN1, ACSF2, LPL, NCAPH2, NCAPD2, SEMA4G, RDH5, YWHAH, HIP1R, TAL1, CHAF1B, NDC80, CLSPN, CYP2W1, CARD10, SH3BP5, GSE1, CEP44, BAG3, RND1, CYP3A5, KIF2C, ABCG1, PRIMA1, PKD1, HYLS1, SDC4, ASPM, CASP10, NANS, BRD2, FOXM1, TPGS2, SLC18A2, PFKFB2, FLT4, PTGS1, HTR1B, G2E3, CA2, TIMELESS, CHLSN, RAB11FIP2, PDLIM1, TACC3, KIAA0753, LMBR1, CDCP1, RAD18, MCM5, CDC45, RAD51, DIAPH3, RFWD3, DDX11, PDGFB, CLIP2, RRM2, RGS9, FAM53B, BBS7, TSPAN6, MST1, TNFRSF10B, SYDE2, KCNJ2, TICRR, KLHL36, JAKMIP1, TMOD4, PTRHD1, TRIM59, C8G, PLA2G6, CKAP2

Column: Table_1.xlsx-S4-Unnamed_2
Caption: upregulated genes and 700 downregulated genes compared to Wenchang chickens ( Figure 3B ; **Supplementary Table S1**)  Click here for additional data file
Genes (310): RNPS1, ALKBH1, VTI1B, SNIP1, SNX27, CCT7, BCL2L14, N4BP3, ITPA, CWC15, EXOSC7, AK3, ACSL3, MTFR1L, NOL7, MRPL3, TCP1, CCDC174, NOA1, PSMB4, PRPF3, ASNS, CIZ1, HNRNPDL, PSMD2, FKBP4, MRPL44, TMEM209, PSMC1, DNAJC18, ZBTB17, POLR2E, PCBP2, SPRYD7, RRP15, GTF2A2, POLR1F, NOB1, BYSL, EEF1B2, POLR2H, POMK, GSK3B, ADRM1, MRPS23, TAF6, DCTN6, ACTR10, EIF2S1, HSP90AA1, TSEN15, ACBD6, TSLIG1, NUTF2, PFDN4, CCT4, MCRS1, CCT5, SNRNP48, CUEDC2, EIF3D, HMGN1, RBM8A, NOC2L, THG1L, CNOT10, RPL22L1, PUF60, SDAD1, MRPS14, MAGOH, RER1, EMC6, PSMD11, NRBP1, ZC3HC1, COPZ1, AGK, PSMD4, GMPS, RTF2, PSMB2, PPP2R2D, TOP3B, SH3GLB1, HNRNPH3, DCUN1D5, CDC27, TUBB4B, EBNA1BP2, RAN, PSMA3, MCMBP, CSTF3, PRADC1, ASNSD1, TFAM, DNAJA4, TCEANC, IFI35, PSMB1, MRPL28, SGF29, PNO1, SF3B4, IP6K2, NDUFAF7, MRPL1, LTO1, TTC7B, ACLY, LRRC57, SUDS3, RBM6, NOP58, NSMCE1, VTI1A, MRPL13, CCT8, PSMD3, AIMP2, ATAD3A, TOMM22, NUBP1, ARFGAP3, TMEM120A, SNRPN, ZNF276, ENY2, HAT1, U2AF1, LPCAT3, PSMD6, SNRPD3, GTF2F2, MRPL21, DNAJC17, MRPS31, PSMC2, TSLIG3A, SOD1, SERBP1, CRLS1, BAG3, LSM12, SNRNP35, NIFK, HTRA2, NACA, MED24, UTP3, EZH2, PTGES3, HSF2, IMP4, AAMP, FARSA, OARD1, SURF6, MSTO1, MMAB, GYG1, DUS1L, CSTF2, BUD23, BLZF1, ATG16L1, EIF4B, PDAP1, PSMC5, PSME3IP1, CDC25B, HTD2, RBM22, TTLL5, ARMC6, LRRFIP2, TMEM39A, AKIRIN2, UAP1, PDXP, NAA40, AHSA1, PUS10, SMPD4, EIF2D, UTP11, TAF15, SNRPA1, TAF12, TIMM22, HIKESHI, ZMYND19, C10orf88, CEBPZ, TAF7, PHC2, SNAPC1, ASH2L, POLDIP3, COG1, REXO2, PSME3, PSMA1, SPOUT1, HNRNPH2, NPLOC4, PUS3, TENT5B, ALAD, RPL5, AIMP1, PSMB3, MED6, DDX52, ZNF639, GOLT1B, RPL9, RBMXL1, PSMG1, TRMT13, CHCHD3, MRPS7, FABP7, SLC30A6, COQ6, RBBP6, MRPL37, PSMA7, HNRNPA1, PSMA5, ITFG1, NUP62, PHB1, ACTR6, FBRSL1, GPN1, EIF3I, PPP1R8, NOP56, HDGF, HSPA14, PSMC3, DNAL4, MKLN1, CEP41, SRSF4, SNRNP25, MRPL40, GLE1, TBL3, MAPRE3, KLHDC2, RAF1, USP14, COPS4, SENP1, FASTK, COPS3, UQCRC2, PCNP, SSBP3, HNRNPAB, CTNNBL1, PSMC6, ACTR8, RAB6A, CTPS1, TIMM9, PSMD1, NDUFS1, B4GALT7, ADH4, UBE2N, GPS1, QDPR, CCT2, EMC8, NWD1, CCNT1, THOC7, RSL24D1, AURKAIP1, RBX1, ZBED1, EIF1AX, PIBF1, TRMT6, RACK1, H2AZ1, UBE2I, HSPA4L, SF3A3, RPS19BP1, LIAS, PRPF38A, SF3A2, MDH2, STIP1, PSMA2, CLK1, TCAIM, HSCB, UBE2K, EIF3G, INTS13, TSR3, FAS, OSTC, SRP72

Column: Table_1.xlsx-S4-Unnamed_6
Caption: upregulated genes and 700 downregulated genes compared to Wenchang chickens ( Figure 3B ; **Supplementary Table S1**)  Click here for additional data file
Genes (52): CHMP1B, EMC7, SQLE, BTBD6, CSF1, ATF4, JUN, SLC25A14, HMGCR, SESN2, RGS3, ID2, UQCR11, PPARD, FBXO2, MAPK4, SDE2, FDPS, HSD17B7, LDLRAD4, TMCO1, SRXN1, CTTN, MSMO1, MYO1C, CYP51A1, PCYOX1L, MID1IP1, ARID5B, NDUFS6, PTPN9, CASC3, MAP1LC3A, ECSIT, ATP5PD, RNF34, CSRP1, ATP5MC1, RHOC, LIMK1, ICA1, UNC13D, FBXO44, PAIP2B, MOB2, ASCC1, SMIM20, LLPH, HBEGF, SLC38A2, RGS1, MATK

Column: Table_1.xlsx-S4-Unnamed_10
Caption: upregulated genes and 700 downregulated genes compared to Wenchang chickens ( Figure 3B ; **Supplementary Table S1**)  Click here for additional data file
Genes (151): ATP6V1C1, NIPAL3, PITPNA, SMS, PHLDA2, TXNRD1, PSMD14, TEC, SELENOK, HPGDS, LIPT1, GRPEL1, TGM4, NECAB2, EPS8L3, TRIM8, SMOX, UGDH, ERP44, HMGCS1, TMEM154, RMP64, ZFAND2A, GET4, SLC25A37, GPATCH3, PINX1, TGDS, CRY1, EFNB1, CST7, MEAK7, ARPC1A, MYO1B, TOMM70, ACP1, EIF1B, PALS2, DST, PTS, PRKD3, ERLEC1, SAMD4B, C1GALT1C1, SQSTM1, MOSPD1, SERPINE2, METTL6, AKR1E2, PRDX6, DNAJC7, GUCD1, LRRFIP1, JCHAIN, MTERF3, EED, CHPF2, NCF2, OSER1, NOP53, TRIM35, PPP1R3E, S100A12, RIOK3, TRAK1, ZNF622, NUS1, EMC2, TP53RK, BEND6, SLC11A2, GTPBP4, YIPF4, TMEM11, DYNC1LI1, TRMT10C, GIT1, ANXA2, NACC2, EIF5A2, MICAL1, ODC1, MPST, MRPL42, UCHL5, TSC22D1, PSMD7, ASMTL, BHLHE41, TULP3, NDRG1, STBD1, GRSF1, SEMA4B, STRAP, ARFGEF1, GPI, RECQL, RWDD2B, EMG1, CSRNP2, VDAC2, YARS1, GADD45B, MMADHC, RBM24, ENO1, MOB4, APBB1IP, RANBP9, POLR2D, PSMD13, UBE2L3, WFS1, ATP6V1H, UBQLN1, SMG6, TFG, EBAG9, NOCT, BZW2, IFRD1, PSMD12, MRPS17, PIGT, CEP68, CCNK, ELP2, SLC25A3, FSTL3, AP1M1, C1D, PPP2R2A, ATP5F1C, ZNF703, MAK16, NSUN5, ALDH1A3, ZDHHC14, CDC42EP4, OTUB1, MIX23, MTFR1, HPRT1, MTHFD2, SBDS, ARG2, MMP7, TOMM20, HHEX, PICALM

Column: Table_1.xlsx-S5-Unnamed_1
Caption: upregulated genes and 700 downregulated genes compared to Wenchang chickens ( Figure 3B ; **Supplementary Table S1**)  Click here for additional data file
Genes (406): RFX4, HSD17B12, APBA2, GPC5, ARL6IP5, PDE12, SLC1A2, PUS1, DMD, FAT4, RCC2, GSDME, SMPD3, FAM13A, CDCA3, ADARB2, HAO1, MAPK13, NOL7, LAMTOR3, PFN3, PITX2, CCDC170, NR1D2, CSMD1, TTC7A, RTN4, DGKB, PPIL2, RAB27A, CTDSPL2, MRPL3, C11orf52, FAP, GAS7, SBNO1, SUDS3, SCAF11, NELL2, KAT2B, TRIP12, ADGRL2, ULK1, KBTBD8, CEP170, NDRG3, GIMD1, LRRFIP1, UBASH3A, ZCRB1, DOCK4, SDHD, SUSD4, KYNU, NLE1, NYAP2, CYTH1, LSAMP, ATP5MC3, SYNJ1, PIH1D2, ESR1, DCLRE1A, ARHGAP15, ALDH3A2, PAXBP1, TBC1D5, KCNQ5, RPS27L, XRCC6, CSMD3, LMO3, AIMP1, NCAM2, ZFYVE21, SPTLC3, IL18, DSCAM, PPFIA2, COL3A1, SNX10, RORA, CTPS2, NYX, PMM1, RBM26, LSM11, GRM7, ARSJ, H2AZ1, RD3L, MORF4L2, DYNC2LI1, BCO2, IGSF21, SDHB, RAPGEF5, CPED1, ACP3, CAMK2D, NOVA1, HPS3, FEZ2, DACH1, SERAC1, PPAT, MAL, MAEA, FGF14, GOLM2, CHN1, PLXDC2, HYKK, OSBPL3, THG1L, MRPS5, TAB3, GRIP1, SYAP1, ARF4, AAR2, RC3H1, FAM171A1, PUM2, CENPF, SEMA5A, CLIC6, PSMA4, CMTM4, FEZF1, TNFRSF9, PADI1, RANBP9, RSPH1, GRID2, MATN3, PIGBOS1, CASK, RASA3, AKAP10, EOGT, CALCR, GC, TRHDE, PARK7, COLEC11, TTYH3, UBE2E2, LEPR, TAFA5, LACTB, MEIS2, CASP7, ITPKB, VPS50, TRPC6, TRA2A, IL1RAPL1, PER3, DLAT, CPNE4, GABRA2, CRYAB, PPP3CA, ALPK1, ITSN1, ST8SIA1, TMF1, BNIP2, CCDC126, EXOC3L4, PRTG, TBCK, RABL6, AMPH, EDEM3, NHS, TM4SF18, NUP58, GYG1, CMTM3, GRIK2, C1orf115, ING3, ALDH1A2, DDX10, TEX12, DOCK10, SLC25A26, FAM221A, FAM133B, PHACTR2, WWC3, EXOC5, DISP1, TMCC1, COL5A2, GALNT15, PPM1H, BCL7A, RAB8B, RGS17, RARB, MRPS18A, CDH8, MLXIP, MIGA1, LYPLAL1, UBA3, KIF26A, SMAD1, CDK14, DAPP1, LEPROT, OLFM1, SLC26A8, HSPB2, CD4, P3H3, PHIP, MAP2, PCNX4, RBMS3, SGO1, SYNJ2, PRKCE, SUCLG2, CTBP1, CIAO2A, IRS4, CADPS2, PPHLN1, MAML2, HHLA2, ENPEP, USP33, VAMP3, ABLIM1, TTC17, LRIG1, EPB41L1, PLEKHS1, NR3C2, DNAJC6, DIXDC1, SPTBN1, VIP, MDFIC2, CLCN5, PTPN14, NSDHL, GTF2A2, KLHL32, ANO10, LTBP1, ENTPD6, USP5, KLF3, LMOD3, IRX2, GNB3, SMC1B, QRSL1, ARID2, ADAM19, MRPS16, ERRFI1, PPP1R13B, UTS2, WDR35, ATG13, RABGAP1L, BRAT1, NPNT, SLC37A1, HERC3, NUP210, GCG, GPR162, CRYZL1, CHRNA3, ANKRD28, GALNT14, OGFOD2, SNU13, STK31, ULK2, LAPTM4A, GABRG1, HLX, DNER, AP5M1, LRRC4C, MYH15, ADAMTS7, MTMR6, DPP4, OPRM1, KLHDC7A, FRMD5, RIMBP2, PLCL2, NUP42, EML6, ARHGEF16, HDAC11, EBF2, ARHGEF10L, CRACD, PCDH18, ACYP2, UGT8, FOXP1, SERPINC1, PHF20, WIPF3, PLXND1, THRB, MITF, DNAH5, LRP1B, CCPG1, CDK6, EVA1C, PIGB, BRWD3, DENND6A, PREP, HS2ST1, ARL6, NHLRC2, AMBRA1, PADI2, KLHL7, CRIM1, DPH6, ADAMTS3, ATF2, ADAMTS20, CHST9, MAPK14, GCNT3, SHTN1, TTBK1, RALGAPB, IREB2, ARL6IP4, FRMD4B, PRDM16, COMMD8, CP, DHRS7, TPM1, ATP5MJ, EP400, PIBF1, ATRX, CHRNA5, EVI5, SRGAP1, WDPCP, AASDH, TENM3, FAT1, KCNK2, MAGI1, HARBI1, MYPN, MBNL2, DONSON, NCOR2, TFEC, TAFA1, ELAC2, RYR2, RIBC2, RSL24D1, SNRK, AMBP, C1orf21, NDUFAF5, PGS1, DNAJB14, TOP2B, XRCC3, PP2D1, FSHR, PBLD, NAV3, IRAK1BP1, PYGO1, DST, PCM1, IFT57, ASCC3, CLINT1, DESI1, NPFFR2, RAB5A, PLEKHH2, ATOH7, PDGFRA, GABRA4, BRINP3, SRBD1, THSD4
